Source: Rummagene, which extracts columns of genes from supplementary tables. Genes are given as human symbols even where the study used another organism, and not in the table's order.

Genes (7): PER3 NPSR1 CRY2 BHLHE41 MTNR1B PER2 ADRB1
Column: v1.xml-Table_1-MSSNG_dataset_Gene

Genes (11): TIMELESS AANAT PER2 CRY2 MTNR1B CSNK1D PER3 ADRB1 BHLHE41 NPSR1 CRY1
Column: v1.xml-Table_2-Circadian_genes

Paper: PMC10068748
